Gene lists read by software from the paper's tables and supplementary files (Rummagene). Names were converted to human gene symbols, whatever the organism studied; row order is not kept.

Genes (5): CD8A, CXCR3, CD4, CCR6, CD38
Column: v1.xml-Table_2-Unnamed_3

Paper: PMC3409649
